Paper: PMC7884041 (part 3 of 3)
Source: Rummagene, which extracts columns of genes from supplementary tables. Genes are given as human symbols even where the study used another organism, and not in the table's order.

Column: ACEL-20-e13310-s002.xlsx-DE_genes_FDR_0_05_A_NSCvsY_NSC-Gene
Caption: that were upregulated/downregulated in aged versus adult SCs and non‐SCs are shown in Table **S2**  Table S2  Click here for additional data file
Genes (2246): AACS, AADAT, ABCA10, ABCA2, ABCA6, ABCA8, ABCB8, ABCD1, ABHD12B, ABHD14A, ABHD14B, ABHD15, ABHD17C, ABHD5, ABITRAM, ABL1, ABTB3, ACAA2, ACAD9, ACAP3, ACCS, ACOT4, ACOT8, ACOX2, ACP5, ACP6, ACSL1, ACSL4, ACSS2, ACTL10, ACTN1, ACTR1A, ACTRT3, ACVR2A, ACVR2B, ADAM12, ADAM22, ADAMTSL3, ADAMTSL5, ADAP1, ADARB1, ADCK1, ADGRB2, ADGRF4, ADGRL2, ADGRL3, ADM5, ADRA2C, ADRB1, ADRM1, ADSL, AFG1L, AFG2A, AFG2B, AGAP6, AGAP9, AGBL2, AGER, AGO3, AGPS, AIF1, AIF1L, AIFM2, AJAP1, AK1, AK4, AK8, AK9, AKT2, ALDH3B2, ALDH6A1, ALG10B, ALG9, ALOX5, AMER1, AMOT, ANGPTL2, ANKRD13B, ANKRD18A, ANKRD22, ANKRD33B, ANKRD34A, ANKS6, ANLN, ANO9, ANOS1, ANTXR1, ANTXR2, ANXA13, ANXA2R, AP2B1, AP3B2, APBB2, APC2, APH1B, APOBEC2, APOC1, APOD, APOL3, AQP9, ARAP2, ARAP3, ARFGEF3, ARFRP1, ARHGAP19, ARHGAP22, ARHGAP25, ARHGAP28, ARHGAP29, ARHGAP31, ARHGAP33, ARHGAP35, ARHGAP39, ARHGAP4, ARHGAP44, ARHGAP5, ARHGEF11, ARHGEF17, ARHGEF28, ARHGEF40, ARID2, ARID3B, ARL14, ARL4C, ARL5A, ARMCX2, ARMCX3, ARMCX5-GPRASP2, ARMH1, ARMH4, ARNT, ARRB2, ARSA, ARSJ, ARSK, ASAH2B, ASAP1, ASB11, ASB2, ASB7, ASCL2, ASF1B, ASGR2, ASIC1, ASPRV1, ASS1, ASTN2, ATF2, ATF7IP2, ATG14, ATIC, ATP11C, ATP2B2, ATP2B4, ATP6V0B, ATP6V0E2, ATP6V1B2, ATP6V1D, ATP7B, ATP8A1, ATP8A2, ATP8B3, AUNIP, AURKA, AVIL, B3GALNT1, B3GAT3, B3GLCT, B4GALT5, B9D1, BAHCC1, BANP, BAZ1B, BCAM, BCAN, BCL2L13, BCO2, BDKRB2, BEND5, BEND7, BEST2, BEST4, BHLHE40, BHLHE41, BICDL1, BICDL2, BICRA, BLMH, BLOC1S3, BLOC1S6, BMERB1, BMF, BMP8A, BMPR1A, BNIP2, BNIP3L, BNIPL, BOC, BRD10, BRD7, BRPF3, BRWD3, BST1, BTBD2, BTBD9, BTD, BTN2A2, BUD13, C11orf65, C12orf56, C12orf60, C14orf132, C15orf62, C16orf86, C17orf107, C17orf67, C1QTNF1, C1QTNF12, C1QTNF4, C1QTNF6, C1orf115, C1orf226, C1orf50, C1orf53, C1orf54, C20orf96, C21orf58, C2CD3, C2CD4D, C2orf92, C3orf38, C5orf22, C6orf132, C6orf62, C9orf152, CA13, CA2, CA3, CABIN1, CACNA1C, CACNB2, CACNB4, CAD, CADM4, CADPS2, CALML4, CALN1, CAMK1, CAMK1G, CAND1, CAND2, CANT1, CAP1, CAPN3, CAPS, CAPS2, CARD10, CARD6, CARMIL3, CASD1, CASP1, CASP9, CASS4, CAV1, CAV2, CAVIN2, CBFA2T3, CBX7, CC2D2A, CCDC102A, CCDC117, CCDC125, CCDC142, CCDC15, CCDC184, CCDC191, CCDC28B, CCDC40, CCDC8, CCDC85A, CCDC88A, CCDC88C, CCDC92, CCER2, CCL19, CCL27, CCL7, CCNJL, CCNO, CCNQ, CD101, CD200, CD200R1, CD248, CD300E, CD300LF, CD55, CD59, CD68, CD74, CD81, CDADC1, CDC25A, CDC27, CDC42BPG, CDC42EP5, CDC42SE1, CDC7, CDCA5, CDH11, CDH22, CDH3, CDHR2, CDHR3, CDK1, CDK14, CDK16, CDK18, CDK4, CDK5R1, CDKL5, CDKN2A, CDKN2B, CDPF1, CDS2, CEBPA, CEMIP, CEMP1, CENPS, CEP120, CEP126, CEP162, CEP290, CEP44, CEP57L1, CEP68, CEP70, CERS3, CFAP144, CFAP418, CFAP69, CFAP97, CFB, CGAS, CGB7, CGNL1, CHAF1B, CHD1, CHD9, CHDH, CHI3L2, CHIC1, CHIC2, CHMP4C, CHP2, CHPF2, CHRM1, CHRM5, CHRNA5, CHRNB1, CHST14, CHST2, CIAPIN1, CIDEA, CILK1, CIMAP3, CIP2A, CIPC, CISH, CKB, CLCC1, CLCN6, CLDN1, CLDN22, CLDND1, CLEC5A, CLIC3, CLIC6, CLIP1, CLSTN3, CLTCL1, CLU, CMTM3, CMTR2, CNNM1, CNNM4, CNPPD1, CNTFR, CNTROB, COA8, COL13A1, COL14A1, COL18A1, COL1A1, COL1A2, COL27A1, COL4A2, COL4A4, COL5A2, COL7A1, COL8A1, COL8A2, COMP, COPG2, CORO1B, CORO2B, CORO6, COX18, COX7A2L, COXFA4L3, CPAP, CPE, CPLANE2, CPNE7, CPS1, CPT1A, CPVL, CRABP1, CRABP2, CRACDL, CRAMP1, CRAT, CRB3, CREB3L2, CREM, CRISPLD2, CROT, CRPPA, CRTAC1, CS, CSNK2A2, CSTA, CSTF2T, CSTF3, CTC1, CTH, CTNND2, CTNS, CTSZ, CTXND1, CUEDC1, CUL4B, CUL9, CXCL10, CXCL3, CXCR4, CYB561A3, CYCS, CYFIP2, CYP20A1, CYP27C1, CYP39A1, CYP4F8, CYSRT1, CYYR1, DACH1, DAGLB, DALRD3, DBR1, DCAF17, DCLRE1A, DCST2, DCT, DDIAS, DDOST, DDX19B, DDX24, DDX25, DDX39A, DDX43, DDX60L, DENND4B, DENND5B, DENND6B, DEPDC1, DEPDC1B, DEPDC5, DERA, DGKE, DGKG, DHDH, DHRS13, DHRS9, DHX36, DHX37, DHX57, DIAPH3, DIO2, DIRAS3, DISP1, DKC1, DLD, DLG3, DLGAP2, DLGAP5, DLK1, DLX1, DLX2, DLX4, DMAC2L, DMC1, DMD, DNAAF11, DNAH1, DNAH3, DNAI4, DNAI7, DNAJA4, DNAJC18, DNAJC28, DNAL1, DNER, DNHD1, DNLZ, DNM1, DOC2B, DOCK8, DPCD, DPP4, DPP6, DPY19L1, DPY19L2, DPY19L4, DRC10, DSCC1, DSEL, DSG2, DSG3, DST, DTX4, DUOX2, DUSP12, DUSP2, DUSP22, DYM, DYNC1H1, DYNLRB2, DZIP3, E2F8, EAF2, EARS2, EBNA1BP2, EBPL, ECE1, ECRG4, EDNRA, EEF1AKMT3, EFCAB13, EFCAB6, EFEMP2, EFHC2, EFNA3, EGFL7, EGR3, EHD1, EHD3, EIF1, EIF1AD, EIF2B4, EIF2B5, EIF4G3, EIF5A, EIF5A2, ELL3, ELOVL1, EMG1, EML5, EN2, ENC1, ENOPH1, ENPP2, ENTPD5, ENTPD6, ENTREP3, EPB41, EPB41L1, EPHB2, EPHX2, EPHX3, EPS15, EPSTI1, ERAP1, ERAP2, ERCC5, ERLIN2, ESR1, ETAA1, ETV1, ETV4, EVA1A, EXD2, EXOG, EXT1, F2RL1, FAAP24, FABP3, FABP5, FABP6, FADD, FAHD2B, FAM13C, FAM168A, FAM169A, FAM20A, FAM219A, FAM76B, FAM78B, FANCD2, FANCF, FANCG, FARS2, FAXC, FBF1, FBXL16, FBXL20, FBXO2, FBXO22, FBXO30, FBXO38, FBXO46, FBXO48, FBXW7, FCRLB, FEM1B, FERMT1, FEZ1, FGD3, FGF11, FGFRL1, FH, FIBIN, FILIP1L, FITM2, FKBP11, FKBP7, FLNA, FLVCR1, FLVCR2, FMNL2, FMO4, FN3K, FOLH1, FOXE1, FOXF2, FOXJ1, FOXO4, FOXP4, FPGT, FRAS1, FREM2, FRK, FRMD8, FSBP, FSHR, FSIP1, FST, FSTL1, FTCDNL1, FUBP1, FUOM, FUT2, FUT8, FXN, FXYD5, FZD4, G2E3, GAB2, GABRA3, GABRA4, GABRB3, GABRQ, GAK, GALK1, GALNT1, GALNT10, GALNT12, GALNT14, GALNT5, GALT, GANC, GAPT, GAREM1, GAS2, GASK1B, GATD3, GBA2, GBP3, GBP4, GCAT, GCGR, GCLM, GCNA, GCSAM, GDI1, GDPD3, GEMIN5, GFER, GFM1, GFPT2, GGA2, GGH, GGN, GGT6, GHDC, GIMAP2, GIMAP8, GIN1, GINS1, GIPR, GJA4, GJB4, GJC2, GLE1, GLIPR2, GLIS2, GLRX, GLS2, GLT1D1, GLTP, GLTPD2, GLYCTK, GM2A, GMCL1, GMIP, GMPR, GNAI1, GNAZ, GNPDA1, GOLM1, GPATCH2, GPATCH4, GPC1, GPC2, GPC4, GPC6, GPR107, GPR143, GPR171, GPR183, GPR3, GPR37, GPR39, GPR61, GPR62, GPR68, GPRASP1, GPRASP2, GPRC5A, GPRIN1, GPSM1, GPX1, GRB10, GRHL1, GRHPR, GRIA1, GRID2IP, GRIP1, GRK4, GRK7, GRM2, GRN, GSDME, GSN, GSPT2, GSTA4, GSTT2B, GTF2E1, GTF2H4, GTF3A, GTPBP10, GTPBP2, GTPBP4, GUCY2C, GUF1, GYPC, H1-1, H1-5, H2AC11, H2AC14, H2AC16, H2AC17, H2AC8, H2BC9, H4C4, H4C8, HAGH, HARS1, HAUS7, HCN3, HDAC5, HDX, HEATR3, HEG1, HELB, HELZ2, HEMK2, HENMT1, HEPHL1, HERC6, HES6, HESX1, HEXIM2, HFE, HHAT, HIBADH, HIGD1A, HIVEP3, HLA-DMA, HLA-DOA, HLA-DQA1, HLA-DQB1, HLA-DQB2, HLA-G, HLCS, HMCN1, HMGB3, HMGCS1, HNRNPA0, HNRNPUL2, HORMAD1, HOXA3, HOXA4, HOXA5, HOXC12, HOXC13, HOXD1, HOXD10, HOXD11, HOXD9, HPGDS, HPS3, HPX, HRH2, HS1BP3, HS6ST1, HSBP1L1, HSD17B13, HSF4, HSPA13, HSPA1L, HTRA1, HUS1, HUS1B, HUWE1, HYAL3, HYCC2, HYKK, HYPK, ICE2, IDE, IDI1, IDI2, IFI44L, IFIT3, IFT122, IFT70A, IFT81, IGFBP5, IGFBP6, IGFBP7, IGFL3, IGFL4, IGSF10, IGSF22, IL12RB2, IL17RD, IL18R1, IL1RN, IL23A, IL27RA, IL33, IL36G, IL3RA, ILK, INCENP, INHBB, INPP4B, INSIG2, INSYN2A, INTS12, INTS15, INTS6, INTS6L, IQCE, IQCH, IQCJ-SCHIP1, IQGAP1, IRAG1, IRAK3, IREB2, IRF5, IRF9, IRGQ, IRX1, IRX6, ISG15, ISL2, ITGA2, ITGA9, ITGB4, ITGB6, ITGB8, ITIH5, ITM2A, ITPKB, ITSN1, ITSN2, IVD, JADE3, JAG2, JAM3, JAZF1, JDP2, JMY, JPH1, JPH2, KALRN, KANK2, KANK3, KANSL1L, KATNB1, KAZALD1, KBTBD6, KCNAB3, KCND3, KCNH3, KCNIP2, KCNJ14, KCNJ15, KCNJ2, KCNJ5, KCNK15, KCNK5, KCNMA1, KCNN4, KCTD14, KCTD19, KCTD21, KCTD6, KCTD7, KDM6B, KHDC1, KHDRBS3, KIAA0825, KIAA1586, KIAA1614, KIAA1671, KIF12, KIF3B, KIF4A, KIF7, KIFC2, KIT, KLB, KLC4, KLF16, KLHDC10, KLHDC2, KLHDC4, KLHDC7B, KLHL11, KLHL17, KLHL18, KLHL22, KLHL3, KLHL31, KLHL8, KLK8, KMT5C, KNL1, KRABD1, KRABD4, KRT10, KRT13, KRT14, KRT17, KRT28, KRT3, KRT32, KRT5, KRT72, KRT75, KSR1, KXD1, KYAT1, KYNU, L2HGDH, L3MBTL2, L3MBTL3, L3MBTL4, LAMA1, LAMA5, LAMB1, LAMC1, LARGE2, LARP1, LARP6, LASP1, LBH, LCA5, LCAT, LCE1B, LDHD, LDLRAD3, LEF1, LEPR, LFNG, LGALS2, LGALS7, LGI3, LHX2, LIAT1, LIFR, LIG3, LIME1, LIN52, LIPE, LIPT2, LMBR1L, LMCD1, LMOD1, LMTK1, LNX2, LPAR1, LPIN2, LRFN1, LRFN4, LRP12, LRP5, LRRC17, LRRC20, LRRC23, LRRC27, LRRC3, LRRC36, LRRC37A3, LRRC38, LRRC40, LRRC42, LRRC49, LRRC56, LRRC7, LRRFIP1, LRRFIP2, LRRN4CL, LSAMP, LSM11, LSMEM1, LTBP4, LTF, LURAP1, LY6G5C, LY96, LYPD3, LYPD6B, LYSMD1, LZTS1, LZTS3, MAB21L3, MAF, MAGEH1, MAGI2, MAL2, MAMSTR, MAN1A1, MAN2B2, MANBA, MAP10, MAP1A, MAP1LC3B, MAP2K6, MAP3K7CL, MAP6D1, MAP7D2, MAPK1, MAPK8IP1, MARCO, MARK1, MARS2, MAST1, MAT1A, MATN4, MBLAC1, MBP, MBTD1, MC1R, MCAM, MCHR1, MCM3AP, MCTP2, MDN1, ME2, MEA1, MEAK7, MED7, MESP1, MEST, MET, METAP1D, METTL25B, METTL4, MEX3A, MEX3C, MFAP4, MFGE8, MFN1, MFSD12, MGARP, MGMT, MGP, MIB1, MICU3, MIEF1, MIEF2, MIER1, MIGA1, MINDY1, MINDY4, MIPEP, MIPOL1, MITF, MIX23, MKLN1, MKRN1, MKRN2OS, MLC1, MLIP, MLLT11, MLX, MLXIPL, MMP17, MMP7, MN1, MNS1, MOB2, MOB3B, MOB3C, MOCOS, MORC4, MORN1, MORN4, MOV10, MPDZ, MPPED1, MPV17L, MPZL3, MRAP, MRAP2, MRM1, MRM2, MROH1, MROH2A, MROH6, MRPL49, MRPS17, MSC, MSH3, MSL1, MSL2, MSMO1, MSRB2, MSX1, MT1H, MTCH1, MTCL2, MTF1, MTFP1, MTFR2, MTMR14, MTMR4, MTMR7, MTMR9, MTR, MTX3, MUC16, MUC20, MX1, MYD88, MYEF2, MYL11, MYOM2, MZF1, N4BP2, NAA40, NAA60, NAALADL2, NAF1, NAGS, NAP1L5, NAPA, NAPEPLD, NAT14, NAT9, NATD1, NBPF11, NBPF15, NBPF3, NCAPH, NCEH1, NCKAP5, NCKIPSD, NCOA2, NCOA6, NCOR2, NDE1, NDEL1, NDRG2, NDUFA9, NDUFAF3, NDUFAF7, NECTIN4, NEK1, NEK2, NETO2, NEU3, NEURL1, NEURL2, NEXN, NFIB, NFIX, NGFR, NHLRC1, NIF3L1, NINJ2, NINL, NIPA1, NIPA2, NIPAL1, NIPAL3, NIPSNAP3B, NKAPL, NKD2, NKX1-2, NLGN2, NLGN4X, NLK, NMB, NNMT, NOL4L, NOS1AP, NOTCH1, NOTCH4, NOX1, NOXO1, NPAS1, NPB, NPBWR1, NPDC1, NPIPA1, NPIPA5, NPIPB15, NPIPB2, NPIPB3, NPNT, NPW, NR1D2, NR1H3, NR1I3, NR2F2, NR3C2, NRM, NRP1, NRP2, NSD2, NSMAF, NSUN7, NTF3, NTN1, NUDT11, NUDT16, NUFIP1, NUP188, NUP210, NUP43, NUPR2, NXPE3, OAF, OAS2, OASL, OCEL1, OCRL, ODAD3, ODF2, OGFOD1, OGG1, OLFML2A, OOEP, OPHN1, OPLAH, ORC1, OSBPL3, OSCP1, OSMR, OTULIN, OXCT1, OXER1, OXSR1, P2RY1, PABIR3, PAF1, PAFAH2, PALM, PAM, PANX2, PAQR6, PAQR7, PARD3, PARD3B, PARP10, PARP3, PARPBP, PARVB, PATJ, PATZ1, PAX3, PAX6, PAXIP1, PBX1, PBX4, PCDH19, PCDH8, PCDH9, PCDHB11, PCDHB14, PCDHB2, PCDHGA10, PCDHGA6, PCDHGB6, PCED1A, PCED1B, PCF11, PCGF6, PCK2, PCLO, PCNX1, PCSK1N, PCSK5, PCSK9, PCYOX1L, PCYT1A, PDCD7, PDE1B, PDE6G, PDE7A, PDE8A, PDE8B, PDGFC, PDHB, PDK3, PDLIM3, PDLIM4, PDP1, PDP2, PDXP, PEA15, PECR, PELI3, PERP, PES1, PET117, PEX12, PEX5, PFKFB4, PFKM, PGBD1, PGCKA1, PGGT1B, PGM2L1, PGP, PHACTR1, PHACTR2, PHF12, PHF5A, PHKB, PHLDA3, PHYHIPL, PI4K2B, PID1, PIGBOS1, PIGM, PIGP, PIGQ, PIGZ, PIK3CB, PIK3R3, PILRA, PIM2, PIM3, PINK1, PITPNM1, PITPNM2, PITX1, PITX2, PKD1, PKD1L1, PKD2, PKHD1, PKN1, PKP2, PLA2G4C, PLA2G4E, PLA2G4F, PLAAT1, PLAAT3, PLAT, PLCB1, PLCB2, PLCD1, PLD1, PLEC, PLEKHA2, PLEKHA8, PLEKHF1, PLEKHG2, PLEKHG3, PLEKHG4B, PLEKHO2, PLK1, PLPP3, PLPP4, PLSCR4, PLXND1, PMEL, PMS2, PNLIPRP3, PNMA3, PNMA8A, PNMA8B, PNPLA1, POLD1, POLDIP2, POLE2, POLE4, POLI, POLL, POLR1A, POLR1B, POLR3A, POLR3B, POLR3C, POMT2, PON3, POU2F1, POU5F1, PPARGC1A, PPFIBP2, PPM1A, PPM1L, PPP1CC, PPP1R1A, PPP1R3D, PPP2R2B, PPP2R3B, PPP6R1, PRAME, PRDM1, PRDM10, PRDM15, PRDM5, PRELP, PRICKLE1, PRICKLE2, PRIM2, PRKAB1, PRKACA, PRKAG2, PRKCA, PRKCD, PRKG2, PRLR, PRMT2IP, PRORP, PROSER1, PROSER2, PRPF31, PRR11, PRR22, PRR5L, PRRG1, PRRG3, PRRT1, PRSS12, PRSS16, PRSS21, PRSS23, PRUNE2, PSD, PSMD10, PSPN, PTAFR, PTBP2, PTGES2, PTHLH, PTK6, PTP4A3, PTPN12, PTPN14, PTPRA, PTPRE, PTPRG, PTPRN2, PTPRS, PTPRT, PTPRU, PUS7, PUS7L, PYCR3, QNG1, QPCT, QTMAN, RAB11FIP2, RAB20, RAB29, RAB30, RAB31, RAB36, RAB6B, RAD51, RAD51B, RAD54B, RAET1L, RAI1, RAI14, RALA, RANBP2, RANGRF, RAP1GAP, RAP1GAP2, RAPGEF1, RAPGEF4, RAPGEF6, RAPGEFL1, RARRES2, RASA2, RASAL1, RASAL2, RASGEF1A, RASL10A, RASSF3, RASSF8, RASSF9, RAVER2, RBBP6, RBBP8, RBCK1, RBFOX1, RBL1, RBM10, RBM43, RBM4B, RBMS2, RC3H2, RCBTB1, RCN3, RCOR3, RDH12, RDH5, REC8, RECQL4, REEP1, REPS1, RERG, RFC1, RFLNB, RFWD3, RFX3, RGP1, RGS5, RIBC2, RIMS3, RIOK3, RIPK3, RIPPLY2, RMI2, RND2, RNF103, RNF111, RNF150, RNF170, RNF213, RNF39, RNLS, RNPC3, ROBO3, ROM1, ROR2, RORA, RPL36A, RPL7, RPS10, RPTOR, RRAGD, RSBN1L, RSKR, RSPH1, RSPH10B2, RSPH14, RTL6, RTL8A, RTN4IP1, RTP4, RTTN, RUFY3, RUNDC1, RUNDC3A, RWDD2B, RYK, RYR3, S100A3, SACK1A, SALL2, SAMD5, SAMD9, SAMD9L, SAMHD1, SAMM50, SAXO2, SAXO6, SBSN, SBSPON, SCN2A, SCN3B, SCN4B, SCNN1G, SCRIB, SCUBE2, SCUBE3, SCYL3, SDC3, SDK1, SDK2, SDR16C5, SEC14L2, SEC22A, SEC24B, SEC24D, SEC31B, SEC61A1, SECISBP2L, SECTM1, SELENOI, SELENOT, SEMA4F, SEMA5A, SEMA6A, SEMA6D, SERPINB1, SERPINB13, SERPINB6, SERPINE3, SERTAD4, SESN3, SESTD1, SEZ6L2, SFR1, SFTPC, SGPL1, SH2D3A, SH3BP4, SH3BP5, SH3GL3, SH3GLB2, SH3PXD2B, SH3RF2, SHC1, SHC3, SHISA2, SHISA4, SHLD1, SHPK, SIGLEC10, SIM2, SIMC1, SIN3B, SIPA1L2, SIX2, SIX5, SLA2, SLC10A7, SLC11A1, SLC12A8, SLC13A3, SLC16A1, SLC16A13, SLC16A6, SLC18A2, SLC20A2, SLC24A1, SLC24A5, SLC25A21, SLC25A23, SLC25A30, SLC25A40, SLC25A42, SLC25A44, SLC26A1, SLC26A11, SLC26A2, SLC26A6, SLC27A6, SLC2A11, SLC2A9, SLC30A6, SLC33A2, SLC35B4, SLC35C1, SLC35D4, SLC35F5, SLC35G1, SLC37A2, SLC37A3, SLC38A4, SLC38A9, SLC39A1, SLC39A2, SLC45A4, SLC4A3, SLC52A1, SLC52A3, SLC60A1, SLC67A2, SLC6A4, SLC71A2, SLC7A1, SLC7A4, SLC7A8, SLC9A8, SLC9B2, SLF1, SLFN12, SLFN5, SLITRK4, SLURP2, SLX4, SMAD9, SMARCA1, SMARCD2, SMIM10L2A, SMIM29, SMYD5, SNX10, SNX16, SNX21, SOCS1, SOCS2, SOCS4, SOD2, SON, SOX13, SOX2, SOX5, SPA17, SPACA9, SPACDR, SPAG8, SPARC, SPARCL1, SPART, SPATA13, SPATA33, SPECC1, SPEF2, SPEG, SPIN3, SPIN4, SPINK2, SPIRE2, SPMAP2L, SPMIP6, SPOPL, SPRED3, SPRN, SPRR2A, SPRY4, SPTB, SPTBN1, SPTLC2, SRBD1, SRGAP2C, SRSF11, SRSF12, SSBP3, SSBP4, SSC4D, SSPN, ST3GAL4, ST6GAL2, ST8SIA1, STAMBPL1, STARD3, STEAP1, STEAP2, STEAP3, STEEP1, STIP1, STK10, STK11IP, STK16, STK39, STK4, STN1, STOX1, STRADB, STRIP1, STS, STX5, STXBP4, SUGCT, SULT1A1, SUMO3, SUMO4, SUPT20H, SUPT3H, SUSD1, SUSD3, SUZ12, SVIP, SVOPL, SYBU, SYCE2, SYCP2, SYNGAP1, SYNGR3, SYNJ1, SYNJ2, SYNPO, SYT12, SYT7, SYTL3, TAB3, TADA3, TAF15, TAF1A, TAF4, TAF8, TAFA2, TAGLN, TANGO6, TAP2, TARS2, TBC1D10A, TBC1D19, TBC1D24, TBC1D8B, TBKBP1, TBX19, TC2N, TCAF2, TCEAL2, TCEAL3, TCF20, TCF7L1, TCN2, TDRKH, TEAD1, TEAD2, TEC, TEDC2, TENM2, TENM4, TESK2, TF, TFAP2E, TFCP2, TG, TGFB2, TGFB3, TGFBR1, TGM2, THAP10, THAP8, THAP9, THBD, THBS2, THNSL1, THOC5, THRA, THUMPD2, TIA1, TIGD2, TINAGL1, TJAP1, TLCD2, TLCD5, TLDC2, TLL1, TLR2, TLR5, TM7SF3, TMC5, TMC6, TMED10, TMED8, TMEM106A, TMEM108, TMEM116, TMEM121, TMEM135, TMEM139, TMEM144, TMEM150C, TMEM154, TMEM158, TMEM161B, TMEM184B, TMEM201, TMEM209, TMEM220, TMEM234, TMEM260, TMEM266, TMEM268, TMEM269, TMEM272, TMEM38B, TMEM59L, TMEM61, TMEM74, TMEM86A, TMEM94, TMIE, TMPO, TMTC1, TMUB2, TNC, TNFRSF10A, TNFRSF10B, TNFRSF10D, TNFRSF21, TNFSF12, TNFSF13, TNFSF15, TNK1, TOGARAM1, TOGARAM2, TOMM40L, TOMM70, TONSL, TOP3B, TOR4A, TP53I13, TP53INP1, TP53INP2, TPCN2, TPD52, TPK1, TPRG1, TRABD, TRAF3, TRAF5, TRANK1, TRDMT1, TREX2, TRIAP1, TRIB1, TRIM14, TRIM32, TRIM6, TRIM68, TRIM9, TRIP6, TRMO, TRMT10A, TRO, TROAP, TRPC1, TRPV1, TRPV3, TSPAN1, TSPAN31, TSPOAP1, TSPYL4, TSPYL5, TSSK3, TST, TTC17, TTC21A, TTC28, TTC9, TTN, TUBA4A, TUBB4A, TUBD1, TUBG1, TUSC1, TXLNA, TXNDC16, TXNRD2, TYRP1, TYW1B, TYW2, TYW3, U2AF1L4, UBA2, UBA6, UBE2G2, UBE2H, UBE2L3, UBE2L5, UBE3D, UBE4B, UBOX5, UBR3, UCN, UCN2, UGT2A1, ULK3, UMAD1, UNC119, UNC13D, UNC93A, UPK3B, URB2, USP2, USP21, USP28, USP43, USP50, USP54, USP9Y, UTP20, VANGL1, VARS2, VASH1, VAT1, VAV2, VCPIP1, VGLL3, VIM, VIT, VLDLR, VMA12, VPS37D, VPS4B, VPS51, VPS9D1, VRK3, VSTM4, VTCN1, VWA2, VWA7, VWA8, VWCE, WASF3, WASHC3, WBP2, WDHD1, WDR31, WDR36, WDR7, WDR70, WDR72, WDR76, WFS1, WHAMM, WIF1, WIPF1, WLS, WNK3, WNT10A, WNT10B, WNT16, WNT4, WNT6, XAF1, XBP1, XDH, XG, XK, XKR8, XPC, XPO5, XPR1, XRCC2, YAF2, YBEY, YBX2, YJEFN3, YRDC, ZBED2, ZBTB26, ZBTB3, ZBTB34, ZBTB37, ZBTB46, ZBTB47, ZBTB49, ZBTB7C, ZBTB8A, ZC2HC1C, ZC3H11A, ZC3H12B, ZC3HAV1L, ZCCHC24, ZDBF2, ZDHHC1, ZDHHC11, ZDHHC11B, ZDHHC15, ZDHHC21, ZEB2, ZFAT, ZFP14, ZFP3, ZFP37, ZFP62, ZFP82, ZFPM2, ZFR, ZFTA, ZFYVE16, ZGLP1, ZIC2, ZKSCAN4, ZKSCAN8, ZMAT1, ZMYND15, ZMYND8, ZNF112, ZNF135, ZNF155, ZNF174, ZNF197, ZNF202, ZNF211, ZNF213, ZNF215, ZNF219, ZNF225, ZNF227, ZNF235, ZNF248, ZNF253, ZNF256, ZNF263, ZNF273, ZNF280B, ZNF280D, ZNF281, ZNF283, ZNF284, ZNF286A, ZNF287, ZNF311, ZNF318, ZNF326, ZNF329, ZNF345, ZNF35, ZNF354C, ZNF365, ZNF382, ZNF396, ZNF420, ZNF425, ZNF43, ZNF430, ZNF438, ZNF442, ZNF445, ZNF449, ZNF45, ZNF460, ZNF470, ZNF473, ZNF485, ZNF501, ZNF506, ZNF507, ZNF517, ZNF518B, ZNF528, ZNF530, ZNF532, ZNF540, ZNF543, ZNF547, ZNF554, ZNF561, ZNF565, ZNF568, ZNF582, ZNF587, ZNF587B, ZNF589, ZNF594, ZNF597, ZNF599, ZNF608, ZNF611, ZNF613, ZNF628, ZNF629, ZNF649, ZNF653, ZNF655, ZNF667, ZNF674, ZNF675, ZNF682, ZNF689, ZNF691, ZNF70, ZNF701, ZNF707, ZNF714, ZNF717, ZNF737, ZNF738, ZNF75A, ZNF763, ZNF764, ZNF772, ZNF773, ZNF776, ZNF778, ZNF780B, ZNF784, ZNF79, ZNF81, ZNF813, ZNF816, ZNF829, ZNF843, ZNF845, ZNF846, ZNF853, ZNF862, ZNF865, ZNF90, ZNF93, ZNHIT2, ZPR1, ZRANB3, ZRSR2, ZSCAN12, ZSCAN18, ZSCAN20, ZSCAN21, ZSCAN29, ZSCAN30, ZSCAN9, ZSWIM3, ZW10, ZXDA, ZZEF1

Column: ACEL-20-e13310-s002.xlsx-p53_pathway_aged_vs_adult_SCs-KEGG
Caption: that were upregulated/downregulated in aged versus adult SCs and non‐SCs are shown in Table **S2**  Table S2  Click here for additional data file
Genes (16): CASP9, CCNB1, CCND3, CD82, CDK6, CDKN2A, CHEK2, DDB2, PERP, SERPINB5, SERPINE1, SIAH1, STEAP3, THBS1, TNFRSF10B, TP53I3

Column: ACEL-20-e13310-s002.xlsx-epi_diff_aged_vs_adult_nonSCs-GO-BP
Caption: that were upregulated/downregulated in aged versus adult SCs and non‐SCs are shown in Table **S2**  Table S2  Click here for additional data file
Genes (43): ACVR2B, AKT2, CAV1, CDKN2B, COL18A1, CSTA, DHRS9, DMD, ESR1, F2RL1, FEM1B, FOXJ1, GPX1, HEG1, HOXA5, IQGAP1, KRT10, KRT14, KRT17, KRT3, LAMA1, LAMA5, LCE1B, MAGI2, MESP1, MGMT, NFIB, NOTCH1, NOTCH4, NR2F2, PARD3, PAX6, PTHLH, PTK6, SIX2, SOX2, SPRR2A, STK4, WNT10B, WNT16, WNT4, XBP1, XDH
